Paper: PMC4747889
Gene lists read by software from the paper's tables and supplementary files (Rummagene). Names were converted to human gene symbols, whatever the organism studied; row order is not kept.

Column: jcav07p0344.nxml--Symbol
Caption: second most prevalent network, suggesting their potential roles in tumorigenesis (Figure 3 and Table **1**)  Genes appearing at the top network in MCF-7 with differential methylation by proton beamCASP8AP2CBX5CENPACEP97COMMD1ERMAPFAF1FAM46AGMFBGTF2BGTF2H4HIST1H2ADHIST3H2AHIST3H2BBHMGCLLRCH3NKIRAS2RDM1RPS10-NUDT3RRASRSU1SLC2A12SLC37A4SUGT1SUPT20HTCEB3UBE2BYBX3ZNF8ZW10
Genes (30): CASP8AP2, CBX5, CENPA, CEP97, COMMD1, ELOA, ERMAP, FAF1, GMFB, GTF2B, GTF2H4, H2AC25, H2AC7, H2BC26, HMGCL, LRCH3, NKIRAS2, RDM1, RPS10-NUDT3, RRAS, RSU1, SLC2A12, SLC37A4, SUGT1, SUPT20H, TENT5A, UBE2B, YBX3, ZNF8, ZW10
